Source: Rummagene, which extracts columns of genes from supplementary tables. Genes are given as human symbols even where the study used another organism, and not in the table's order.

Genes (27): KRT1 KRT10 KRT14 KRT15 KRT16 KRT17 KRT18 KRT19 KRT20 KRT23 KRT24 KRT25 KRT26 KRT27 KRT3 KRT31 KRT32 KRT34 KRT36 KRT37 KRT38 KRT39 KRT4 KRT40 KRT5 KRT7 KRT9
Column: toxics-09-00067.nxml--ID_No
Caption: of the 128 people without known mercury exposure (Figure 2 and Figure 3 and **Table 1**)  Mercury (autometallography (AMG) staining) in the proximal tubules and Henle thin loops of 129 kidneysK1K2K3K4K5K6K7K8K9K10K11K12K13K14K15K16K17K18K19K20K21K22K23K24K25K26K27K28K29K30K31K32K33K34K35K36K37K38K39K40K41K42K43

Paper: PMC8004013
